Gene lists read by software from the paper's tables and supplementary files (Rummagene). Names were converted to human gene symbols, whatever the organism studied; row order is not kept.

Genes (251): ACTA2, AIF1, AKT3, ALDH2, ANP32B, ANXA6, APOE, AREG, ARG1, ATL1, ATM, AXL, BASP1, BATF, BATF3, BCL2, BCL6, BIRC3, BLK, C1QA, C1QB, C1QC, C1orf54, CAV1, CCL1, CCL13, CCL17, CCL19, CCL22, CCL24, CCL7, CCND1, CCR2, CCR3, CCR7, CCR8, CD160, CD163, CD19, CD1A, CD1B, CD1E, CD2, CD209, CD274, CD28, CD38, CD3E, CD3G, CD40, CD6, CD68, CD70, CD74, CD83, CD86, CD8A, CD8B, CHIT1, CLEC10A, CLEC9A, CLIC2, CMA1, COL1A1, COL1A2, CPNE3, CPVL, CR2, CSF1R, CSF2, CSF2RA, CSF3R, CST3, CST7, CSTA, CTLA4, CTSG, CTSH, CX3CR1, CXCL13, CXCL5, CXCL9, CXCR6, CYRIA, DAPP1, DCN, DNASE1L3, DOCK9, DUSP5, EBI3, ETV3, EWSR1, F13A1, FAP, FCER1A, FEZ1, FGF1, FGF2, FGF3, FGF4, FGL2, FLT3LG, FOXJ1, FOXP3, FPR2, FSCN1, FUT5, GADD45A, GATA3, GNLY, GPR157, GSN, GSTP1, GTF3C1, GZMA, GZMB, GZMH, GZMM, HLA-DOB, HLA-DPA1, HLA-DPB1, HLA-DQA1, HLA-DQB1, HLA-DRA, HLA-DRB1, HSD11B1, HSPB1, ICOS, ID2, IDO1, IFNG, IGF1, IL10, IL12RB2, IL17A, IL17RA, IL21R, IL26, IL3RA, IL4I1, IL4R, IL5RA, INHBA, IRF4, IRF8, ISG15, KIF2A, KIT, KLRD1, KLRF1, LAD1, LAIR2, LAMP3, LGALS1, LGALS2, LGALS3, LTA, LTK, LUM, LYZ, MAF, MAP3K13, MARCKS, MARCKSL1, MARCO, MCAM, MERTK, MGLL, MME, MPPED1, MRC1, MS4A1, MS4A2, MSR1, MTHFD2, NAAA, NCR1, NECTIN2, NEFL, NFATC4, NFKB1, NR1H2, NR1H3, NRP2, NUB1, NUP107, OAS3, PDCD1, PDGFA, PDGFB, PDGFC, PDGFD, PDGFRA, PDGFRB, PDPN, PLA2G6, PLAAT3, PMCH, POGLUT1, PPA1, PPARG, PRF1, PRG2, PTGDR2, PTMS, RAB32, RAB7B, RAB9A, RAMP1, RASSF4, REL, REPS1, RETNLB, RORC, RRAD, S100A10, S100A4, S100B, SERPINB1, SHTN1, SMAD2, SMPD3, SOCS2, SPI1, STAT4, STAT6, SYNGR2, SYT17, TARP, TBC1D4, TBX21, TGFA, TGFB1, THBS1, TMEM176A, TMEM176B, TNFAIP2, TNFRSF17, TNFSF9, TPSAB1, TRAF1, TSPAN33, TVP23A, TXN, USP9Y, VEGFA, VIM, WARS1, WDFY4, ZBTB10, ZNF205
Column: 41467_2024_52577_MOESM5_ESM.xlsx-Sheet1-HUGO_Name

Paper: PMC11452381
